Paper: PMC8595136
Gene lists read by software from the paper's tables and supplementary files (Rummagene). Names were converted to human gene symbols, whatever the organism studied; row order is not kept.

Column: Table_4.xlsx-Sheet1-Unnamed_1
Caption: Click here for additional data file
Genes (11): GPANK1, TAB1, COG7, FUT8, KDELR2, B4GALT1, RPL3, HLA-DRA, GSDMB, MGAT3, HLA-C
